Paper: PMC11473644
Source: Rummagene, which extracts columns of genes from supplementary tables. Genes are given as human symbols even where the study used another organism, and not in the table's order.

Column: 42003_2024_7007_MOESM1_ESM.pdf-1-Gradient; 42003_2024_7007_MOESM3_ESM.xlsx-Figure4b-term
Genes (6): BAG6, C6orf47, CLIC1, GPANK1, MSH5, PRB3
